Paper: PMC4869765
Gene lists read by software from the paper's tables and supplementary files (Rummagene). Names were converted to human gene symbols, whatever the organism studied; row order is not kept.

Column: 10549_2016_3804_MOESM1_ESM.docx-0-Marker
Caption: Supplementary material 1 (DOCX 302 kb)
Genes (5): EGFR ERBB3 ERBB4 MUC1 TP53
